Paper: PMC8896457 (part 2 of 2)
Source: Rummagene, which extracts columns of genes from supplementary tables. Genes are given as human symbols even where the study used another organism, and not in the table's order.

Column: supp_gr.275826.121_Supplemental_Tables.xlsx-S12-Supplemental_Table_S12_Common_elements_shared_by_darkedged_splitfin_and_human_in_dfiiferent_organs
Caption: Supplemental Material
Genes (69): NCAN, GNAQ, BIN2, MPZL2, DMBT1, UNC13B, CCN1, SLC12A9, GIMAP8, SAMD9L, OIT3, GNPAT, STARD10, SELL, NR5A2, F3, TRIM25, OCLN, PITPNC1, TRIM39, RNF223, KRTCAP3, TRIM16, CELA2A, SLC22A5, CISH, LTB4R, MMP13, IRF3, NQO1, CEACAM5, SLC6A13, SAMD9, CRACDL, HMCN1, TMEM238, HTR4, OLFM4, PKP3, ESPNL, SATB2, PNPLA2, FHIP1A, ALOX15B, DEPDC7, LITAF, UMOD, AQP3, TRIM21, CCR3, SLC26A6, MYO15A, SLC51A, PCOLCE2, GALNT8, ST8SIA6, LPAR6, IL1R1, EXOC3L2, ARHGEF19, LMO7, MRC1, ZBED1, TRIM35, TBX3, CDH1, UBB, IL6ST, BTN1A1

Column: supp_gr.275826.121_Supplemental_Tables.xlsx-S12-Unnamed_1
Caption: Supplemental Material
Genes (46): PLEKHG6, SP6, VSTM5, IL33R, DKK1, WNT7A, MUC15, DLX5, CTSL, NECTIN4, ART4, IDO2, EPS8L1, PLAU, RSPO2, GULP1, SVEP1, VGLL1, TBX4, GRHL2, HS3ST3B1, DIO3, RXFP1, CD274, ACSS1, TINAGL1, TFPI2, CRYBG1, ESRRG, TIMP3, STRA6, SLC43A2, LAMA3, TNS4, VAV3, GDPD5, SLC19A3, ADRB1, ADM, TFAP2C, SH3TC2, TWIST1, SPTLC3, BMP6, ATP10D, KYNU

Column: supp_gr.275826.121_Supplemental_Tables.xlsx-S12-Unnamed_2
Caption: Supplemental Material
Genes (36): SEMA6D, NOG, TGM2, HTR1F, COL17A1, FN1, EDNRB, HGF, HHLA1, TFPI, IFI6, SERPINE1, CD248, INHA, BCAR3, B3GNT3, PAPPA2, ENDOU, IGFBP3, CMKLR2, TIMP2, DLK1, CPXM1, ADAMTS6, CEMIP2, KATNBL1, PGF, MAP1LC3C, IL1RAP, ZP4, BPGM, LIPG, HSD17B1, USP43, PECAM1, F13A1

Column: supp_gr.275826.121_Supplemental_Tables.xlsx-S12-Unnamed_3
Caption: Supplemental Material
Genes (7): FHDC1, PRLR, DAB2, CD200, KRT18, GJA5, IGFBP1

Column: supp_gr.275826.121_Supplemental_Tables.xlsx-S12-Unnamed_4
Caption: Supplemental Material
Genes (1046): CISH, WNT7A, EDN2, SLC9A2, TNFAIP6, DOK1, C1QTNF2, SRI, PLA2G3, GNG12, ST3GAL5, NGFR, GCSH, EIF4EBP2, EEIG1, PLEKHG7, FOXA1, LPAR6, RBP7, PCSK5, STYK1, SPINT1, CLEC4M, NIPAL3, SLC23A1, HEYL, ALDOB, HLF, WNT9B, HHLA2, OCLN, NR1D2, LRRC47, AMER2, PLS1, ACSS1, ASPDH, COX5A, NIPSNAP1, ECM2, ADTRP, UGT2A1, BSPRY, HMGCR, HEBP2, DAP, KLF15, HTR3A, COX6B1, PRLR, CERS2, TSPAN1, S100B, PLEKHS1, DHRS11, SACK1C, NATD1, CD200, AFDN, SPMIP7, TREH, CLCF1, LIMA1, SLC6A19, TNS4, DAAM1, GPR156, GRAMD1C, SEC16B, EFNA1, NT5C2, SLC15A2, LYRM7, ETV7, PTPN3, PTPRF, MELTF, BMP2, PTER, RBMS1, ARRDC3, ATP8B2, BIN2, ERRFI1, DKK2, DEGS2, TRIM16, SLC1A1, GLYATL3, C1QL2, A3GALT2, NNT, DENND2D, CYCS, PTGS1, B3GNT7, PACS2, SLC22A5, C4BPA, COX7B, ARAP1, SNX8, KCNQ1, SEMA3D, DNMT3B, CHCHD2, APOD, SLC5A5, NCAN, PNPO, CDA, SLC47A1, SSTR4, TMEM229B, GDPD3, FIGNL2, ERMAP, GRID1, USP2, MST1R, AVL9, CLEC3A, ATP5MF, NR2F6, EZR, NFAT5, GRHPR, IL33R, UQCRH, PTPRJ, ARHGEF19, SAMD9L, TEP1, GNPAT, NHERF1, BCR, EREG, SLC3A1, CYSTM1, ACMSD, SCRN2, LPAR3, KIF21A, TTC22, MUC13, PITPNC1, PRR5, IFIT2, SLC12A5, CDHR2, STEAP4, DTNBP1, CASP9, RAPH1, AKR1D1, KCNS1, LIPH, SLC25A6, NDRG1, CYP2R1, UBB, NINJ1, ITPK1, VGLL4, AGR3, KLHL14, PROKR1, CCL20, CISD3, SMOC2, SELENBP1, LSR, UCP2, PLAU, MLXIPL, C2CD2, CLEC17A, DHRS4, ACER1, MIA, ALDH6A1, DDC, ESRP2, KCNJ15, SMPDL3B, OXR1, GPR21, TMEM184A, BAAT, CORO2A, HS3ST6, CNKSR2, GIMD1, ZNHIT6, VWA2, ATP5ME, SLC46A1, PPARA, HBA1, GPRC5C, RASD2, TLCD2, ADGRF5, CDKL5, NDUFA3, INHBB, FOXQ1, CKB, FAT4, SP6, MAL2, ABCB1, TOB1, ESM1, GDPD5, IGSF9, PKP1, CAPN9, GNPDA1, GJD3, PCYT1B, PAQR9, KRTCAP3, HS3ST3B1, MOCOS, EPB41L4B, GIPC1, MYO15A, FNDC1, SLC5A1, ADGRG2, PNKP, TRIM25, MSMO1, ANKS4B, PRF1, APCDD1, ARHGAP27, CLRN3, SEMA6B, PRDX6, FRRS1, ATP5F1C, PRDM15, TMEM45B, CEACAM5, FMO5, ITGA3, PRKAG2, C1QTNF12, NKPD1, NCOA2, HOGA1, DCHS2, ANXA3, SLC2A5, SLC10A2, PDZK1, AMDHD2, BAIAP2L1, NARS2, CASTOR1, TANGO2, LITAF, SGK2, MARVELD3, PRSS36, CPA6, SOWAHA, ESRP1, LZTS3, FZD5, TMED1, NUPR2, LGALS3, DBI, PRRG4, CD38, DPYD, GRINA, CTNND1, ZNF185, KCNH4, ACOT1, TSG101, AQP3, SLC25A5, PPBP, LAMC2, TRIP10, SUCLG2, MPZL3, RHOG, GBGT1, OLFM4, RGN, OIT3, CHRNA9, GIMAP5, CCR3, XPNPEP2, S100A6, ADAP1, PLB1, ARID5A, ADGRF1, CLIC4, GPA33, ISM1, PLAC8, KALRN, COL28A1, MYRFL, TRIM35, MDH2, EXOC3L2, NWD1, TMLHE, SVOPL, TH, HTR4, ERFE, DHRS1, BMP4, TMEM252, SNX6, GALNT8, UNC13B, CLDN4, IYD, GJA5, FOXF1, COL18A1, NXPE3, PLAAT4, SLC25A45, SACK1H, FOS, PRUNE2, STX11, SLC5A9, THNSL2, KRT13, PPP1R12B, TMEM236, ADAMTSL5, LAMA5, PEX11G, PISD, TMEM238, GNAQ, MICOS10, DPT, BAIAP2L2, RBKS, DGKD, FAIM, TPK1, CYP4B1, ITGA2, TPBG, NPC1L1, CRYBG1, AP1M2, CDX1, TM4SF1, FHIP1A, SLC22A4, MYH9, F11R, PDHA1, SGK1, NDUFA13, CCL16, ATP5PO, PRSS27, LTB4R, SAMD9, MACC1, IL1B, GGT1, CUBN, MTARC1, ROGDI, MVB12B, RAPGEF3, FHOD3, GRK5, F2RL1, MFAP3L, TFAP2C, ATP5PB, CELSR1, ALPI, ONECUT1, BTC, SSTR2, ACSBG2, TTPA, COQ9, MAP3K15, MARVELD2, DHCR24, CAPN8, GIMAP2, CA7, CLDN3, HMCN1, SFT2D2, RXFP3, SDR39U1, ZBED4, UGT2A3, GLIPR2, HUNK, ATP5PD, TMEM14C, CAPN1, CLTRN, ABHD12, FUT4, PIK3CG, CAP1, OGDH, SUCLG1, MAGI3, TMC7, MEP1B, IPMK, GALM, VDAC2, CDCP1, CAPN2, MS4A4A, ABCC2, RFESD, PIP5K1B, TTC31, HS3ST3A1, TACSTD2, MEIS2, AP1S1, SYN3, PTPMT1, PLBD1, ATP5MC3, HELZ2, FILIP1L, ATP5PF, KLF5, CDHR5, GRHL3, CCL25, LYN, AMDHD1, APOB, STK10, WNT6, SLC12A9, LAMB3, TRAF3IP2, HACL2, GRP, ABHD17A, TMEM254, YTHDF3, DLST, NUDT4B, SAMD12, RASSF8, LPCAT4, NEU3, FAM167A, EHHADH, SKIC3, SLC6A13, ABHD14B, MYO5C, MMP28, CDH24, EPS8L2, CHST8, USH1C, IFNGR1, CDC42, PRKCD, SLC6A8, CIB1, TMEM125, GOT1, ST6GALNAC2, STARD13, USP47, NTF3, ACSL5, TTC39A, ACKR4, BTD, PBLD, ANGPTL5, FOXD2, PAQR8, ATP8B1, CLIC5, GLRA3, TMEM86B, AK3, FRAS1, TRIM21, ALOXE3, GLOD5, B3GALT2, VIL1, AMN, ESPNL, PDX1, FGGY, CELA2A, DNASE1L3, DUSP3, CALML4, MSRA, BTN1A1, NUGGC, CXCL8, RIN1, NADSYN1, WNT7B, NDUFB3, HBB, RDH8, TMC3, BNIPL, SLC25A12, NCF2, FRMD5, WSB2, NOSTRIN, SMDT1, RNF222, ACSF3, NIPSNAP2, TRPM4, COX5B, ACAD11, KLF2, PARP11, SEL1L3, CLDN34, ALX1, NECTIN1, CACNA1G, PYCARD, PKM, PTPN18, ALLC, COX7A2, HSD11B1L, ZNRF2, HACL1, PTPRB, NCOA7, EPHX2, UTRN, DENND3, F3, CROT, TAFA2, DLK2, PKP3, SLC28A1, NPR1, SACK1E, ALDH9A1, EPN2, PCOLCE2, PRDM1, APOO, IER2, BPHL, CXADR, PFKL, HSD17B4, MPZL2, ABI1, FOXG1, TMC5, SH3TC2, XPNPEP1, ITGA6, IRF6, UPB1, CRACDL, EXOC3L4, EHF, MYZAP, GRB7, MISP3, SLC26A6, MAT2A, PLA2G12B, ANOS1, FA2H, MYO7A, ABCA1, PLEKHG6, CYB5R2, TMEM150A, AKAP7, MPC2, URGCP, CLDN15, EFHD1, RAC1, UAP1, SLC37A2, NDUFA1, PRKG2, NAIF1, TMEM26, SH3D19, RAB3GAP2, RASSF6, RENBP, CISD1, ADGRG7, URAD, LRP2, CLDN8, DHFR, CDH26, IQGAP1, SLC35F2, ATP5MG, HNF4A, FAM3C, PNPLA2, CHL1, DAB1, LEAP2, TBXA2R, FBLN7, GLYAT, EPS8L3, XIRP1, ESYT3, BTN2A2, IL20RA, EPS8L1, ATP1A1, MAMDC2, ITGB4, ITGAM, GCKR, ST6GALNAC1, EVX1, ASGR2, ADAM10, IDO2, VIPR1, SLC5A7, ACSL1, SLC16A7, NFKBIZ, KCNB1, BTN3A1, ACO2, POF1B, IFI44L, AQP9, G6PD, FUT9, GFUS, IL17RC, LDHC, SLC5A11, CERK, DBNL, ARRDC1, TESC, KDF1, RLN3, EBP, IL6, ARL11, GALR1, VSTM5, DPEP1, ALDH1L1, DEF6, GGTA1, SLC16A12, AGXT, ATP13A3, DEPTOR, LAMP2, GPX1, GIMAP8, SPIDR, RDH11, SLC15A5, MAP3K20, KLHL30, RNF14, DYNC1I1, CD274, DEPDC7, C2CD2L, IL17REL, VWA7, FRK, NSMF, HACD2, NUDT12, HSD17B7, COX7A2L, FBP1, CAMK1, SELL, ENO3, CAST, NLRC3, LDHB, TMPRSS15, BHLHA9, SCEL, UQCR11, FAHD1, SCAMP2, GSTO1, RAB38, SUSD2, SLCO4A1, BTN3A3, DSG2, FERMT1, STX2, EFCC1, ADAM28, SCP2, TMEM82, NR1H4, IGFBP4, PATJ, FOXRED1, DTX3L, SRD5A2, HSPA12A, CDH17, FHL1, FLVCR1, BMP6, NRG4, DCLK3, RFLNA, HDAC11, SAT1, SLC6A20, GLIS3, SHMT2, ADGRL3, HSD17B8, BHMT, ST8SIA6, TFPI2, TM6SF2, L2HGDH, COXFA4, STAP1, RNF186, SDR16C5, NAALADL1, ACTB, SH3BGRL3, PTPRZ1, MNX1, ALKAL2, SACK1G, BICDL1, MYLK, DMBT1, PYROXD2, MAF, HOXA7, SLC44A4, MEP1A, UGT2A2, SACK1B, CYP2J2, MFAP4, FOXL1, DAO, RBPMS, PLPP1, GK, CLDN1, ADRB1, BCL2L14, BNIP3, SLC2A9, TM7SF2, TRIM27, PHYHD1, CMAS, RTL5, FMNL3, TMPRSS2, LRRC66, AGMO, SLC35D2, TMEM79, LDAH, LAMB1, PPARGC1A, CPTP, FAM110C, GJB4, SLC29A1, ALDH2, TMEM268, UBL3, SLC6A18, GSTM3, NDUFB6, PNPLA8, SYNE2, MIMS2, UGT8, PRXL2B, ALX4, SLC9B2, NDUFA11, KCNK5, SH3KBP1, ATP5F1B, RGS1, DHRS13, DESI2, ANXA4, GSTA2, NQO1, PCYT2, CAPN11, DCXR, TERT, TIMM8A, ADORA1, ANKK1, DECR2, GLUL, ETFRF1, ARHGEF16, CA4, GFPT2, SLC5A8, SLC19A2, RHBG, INAVA, PKD1L2, AGMAT, ENPP7, MCOLN3, OR1D2, TRPM6, WDR37, RXFP1, PLCD1, PDE1C, MDH1, PGBD4, TCF21, KCNMB3, NDUFB10, UQCRQ, RPS27L, MYO5B, UNC93A, MRC1, ADCY6, PTK2B, A1CF, KHK, EDARADD, SATB2, NDUFB1, SNX15, DUSP23, COXFA4L3, GUCY2C, HAPLN3, FBXW7, CYP51A1, ACOT11, TMEM51, HBEGF, SLC39A8, ADM, ABCG8, HHIPL1, RGL1, COBL, SLC34A2, PCDH1, RAP1GAP2, SYNE3, OSBPL6, DHDH, EVPL, CCN1, SLC12A7, EPHA2, GUCA2A, TMEM256, ARPC4, PIK3C2G, LIMD2, JUP, ERBB2, PHLPP2, PLCXD1, XDH, GSTZ1, ILDR1, ARHGEF5, COL2A1, GALNT3, CD82, ABCA12, SLC11A2, MAL, SLC7A9, NDUFC2, PAK6, GZMB, GULP1, HNF1A, NR5A2, HAAO, LAMA3, LMBR1L, BCO2, P4HB, MAPK12, RNF128, DNAJC22, CLDN23, RIDA, CRB3, SORD, ALOX15B, CYP46A1, NECTIN4, CDC42EP3, LCOR, GLG1, IDH2, CHP1, TMIGD1, LDHD, SHTN1, RABGAP1L, CAT, RAB39A, HIGD1A, PLGRKT, OPLAH, SOWAHC, RAB19, GLTP, AS3MT, CLMN, GIMAP4, ZBED1, DTNA, SULT1C2, MTHFS, SEC61A1, ELOVL7, IL20RB, MPV17L2, SLC37A4, ANXA2, HOXA10, SLC19A1, IRF3, NIPSNAP3A, CHIA, TRIM39, FTCD, MST1, SLC16A9, TWF2, FABP6, SQLE, ABCG5, BTNL2, PDP1, MYO5A, SLC25A3, ST14, DGLUCY, FOLR1, SLC22A13, ANPEP, GPBAR1, RNF223, IL17F, ERBB3, MPV17L, CHMP4C, VAV3, MMP13, KRT18, BARX2, TJP3, NTPCR, MUC3A, PPL, UMOD, MMP9, IGFBP1, PTK6, CNST, KLB, CARD11, HSH2D, MGST3, HGSNAT, ELF3, SLC51A, ALDH8A1, CTSL, SLC2A2, PAOX, TMEM97, TMEM220, SDSL, C1orf116, MPC1, SIGIRR, CPA1, FIBCD1, CDKL1, FOLH1, ACE, GPC5

Column: supp_gr.275826.121_Supplemental_Tables.xlsx-S12-Unnamed_5
Caption: Supplemental Material
Genes (97): CCNG2, SLC27A2, ATP7B, CDC50A, PRSS8, NUPR1, GSTK1, FLVCR2, UNC5C, IGSF5, DPP4, SLC16A6, MVP, SERPINB1, SLC37A1, GRHL2, GSN, CASP6, TIMP3, PRICKLE1, ENPEP, LIMK2, FHDC1, ESRRG, IL1R1, RSPO2, B4GALT1, DAB2, ART4, SLCO2A1, SLC43A2, STARD10, RGS2, WNT5A, KYNU, ABAT, DKK1, CCDC3, RIN2, PIR, TMT1A, BAMBI, LXN, ID2, SMAD6, TBX3, CTSB, LCP1, SLC7A7, TWIST1, MAOA, DSP, PON2, RBM47, MPP1, GFRA1, ACADL, SLC7A8, MUC15, DLX5, PDE3A, KCNK1, ATP10D, SH3BP5, B2M, GRIA3, VAMP8, ZNF750, IL6ST, IFIT1, ACSF2, CYP24A1, NFIL3, ABCA4, EBPL, RAB25, ABHD5, STRA6, SVEP1, DIO3, TINAGL1, KRT8, ITGB6, LMO7, ADAM9, SLC19A3, GPRC5B, SLC1A3, SMAD9, SACK1F, SLC26A2, VGLL1, GRHL1, CDH1, TBX4, SPTLC3, CNNM2

Column: supp_gr.275826.121_Supplemental_Tables.xlsx-S12-Unnamed_6
Caption: Supplemental Material
Genes (534): GPRC5A, SRPX2, NLRP2, ST3GAL6, APOBEC3C, CLEC1B, GATA4, PRKAG1, GLI3, GPC6, MAN1A2, RHOBTB3, INSL4, COL5A2, COG6, TGM2, DLX3, ACKR3, GABRB2, KRT23, FAM110B, HGF, LEF1, STS, LRRC2, LRFN5, TBX20, CTSL, EPB41L3, PLD3, ITPRID2, SMPD1, TMOD1, HSD17B14, SLC40A1, ADAMTS9, PGF, TSPAN15, CYB5R1, GRAMD2B, OSTF1, TBC1D8B, HEPH, MAML3, SESN3, RBMS3, GATA3, CTSA, TNFRSF1B, OTUB2, IRF8, AMOT, TNFRSF19, PLA2G12A, TFAP2A, PTGES, SLC22A3, CD55, FBXO8, TMTC2, CYP11A1, HOXA11, PARM1, TLL1, SEMA5A, SEC22B, CALCOCO2, PCP4, STXBP6, PLD1, PDE5A, IL10RB, MT1F, FRMD4B, GNAI1, NPC2, KAT2B, CRISPLD2, LAMA4, SYNPO2, IGF2, MMP14, SLITRK6, RDH10, HSPB8, RASGRP1, COL6A1, NIPAL3, CPNE8, KCNMB4, CPED1, PLEKHA6, AKAP6, DDR2, PDLIM3, ADARB1, TRIM38, SLC9A1, HSD17B11, SPSB1, PACS1, TMEM45A, FSHR, CYRIA, HOPX, GBP4, GAS7, ATP2B4, ST8SIA4, ENDOD1, TNNT2, ATP12A, LPCAT2, NRK, NEURL1, MAGED1, ST3GAL1, PGM5, ST3GAL4, IGSF10, RARRES2, SLC50A1, SMAD7, ABTB2, PTGR3, RSPO3, SLC39A2, HOXB5, BTK, TBC1D9, OPN3, TTC3, TMEM263, ATF6B, GALNT5, C1S, PPFIBP2, VTCN1, ENTPD3, GHR, PID1, EPAS1, PRAG1, MANBA, LY6E, MGP, GATA2, MSX2, GALNT6, CCN4, KCNQ5, MFAP5, PPARG, GUCY1A1, CEMIP2, CGB5, TMEM141, YIPF5, XRCC4, TENT5A, PDCD4, C6orf89, SEMA6D, HAND1, TCIM, PRKCH, HBP1, FBLN2, COL4A5, CREBRF, MTUS1, SLN, TGFBR3, DEPTOR, FKBP14, RUNX1T1, MRGPRX1, HTRA1, MATN2, JAM2, PDK4, NRP1, PGCKA1, NUCB2, TENT5C, PDZRN3, ATF3, MXRA5, BCL6, SNAI2, SUMF2, RASGRF2, GLA, FMOD, KANK1, NLRP7, ITGB3, NPNT, RASA1, VEGFC, FKBP10, MAN1A1, TNS3, BMPR2, SEC23A, MMP12, DAZAP2, PPIC, PHGDH, DEPP1, IQGAP2, KCNE4, COL5A1, GDF15, ABCG2, COL3A1, GMPPA, ACTA2, PMP22, APLNR, RRBP1, TMEM40, PHYHIPL, HMGCL, CYP2C18, UBALD2, PHKA1, CYSLTR2, SPARC, TET2, GAS6, DCN, RHOU, MLLT3, IGFBP7, CGA, MEIS1, CDH11, KDELR2, MERTK, PRKCZ, ERAP1, DCAF6, TRPV2, ARSI, UACA, TANC1, LYPD6, FYB1, HIBADH, LIX1, LOXL4, QPRT, EGFLAM, ARHGAP29, ATRNL1, IFI6, MYRF, GABARAP, SPART, BMPER, CPEB4, ADGRA2, ZNF641, HAND2, KIAA0040, MBNL3, TIMP2, MACROH2A1, BLNK, PKP2, SERPINE2, MAGEH1, EMP2, CERCAM, GADD45G, CGB7, CRB2, PLEKHA7, SPNS2, KRT7, RARB, EXPH5, TMEM59, DDIT4, PCDH10, CGB2, DECR1, GREM2, MT1E, FN1, TCAF1, COL1A2, NEK5, ACE2, SLC39A7, ANTXR1, CCDC80, COPZ2, MAB21L2, COL4A6, HOXB2, EGFL6, CXCL14, CLDN7, CRHBP, ARMCX3, CLIP4, HSD17B1, NID2, SLC46A3, DSC3, DNAJC15, CGNL1, NNMT, GPSM2, AQP1, SERPINB6, ESRP1, CRYAB, PLPP1, LMCD1, HOXD11, MOXD1, KDELR3, ASNS, LAYN, COL4A1, BNC2, FURIN, FBLN5, SMIM14, PDLIM1, CREB3L1, FBLN1, ADGRG1, CGB1, HSD17B6, MT1G, HAPLN1, GSDME, TREM1, VTN, OLR1, WNT2, PITX2, CAPN6, ITGA8, SEC24D, TPST1, ALDH1L2, PAPSS2, RYBP, C1orf115, PSTPIP2, DOK4, APPBP2, PXK, RTL9, CCDC92, NMNAT2, CYB5A, TMEM88, RIPOR2, HOXB6, PLPP3, PRR16, TMEM106B, MYL4, GNS, ARHGEF3, LRRC1, GCM1, NSG1, TENM4, LMBRD1, LIPG, CTNND2, HOXD10, PCK2, UNC5B, SST, FKBP7, PLIN2, TMEM106C, DOK5, WIPI1, CTSZ, PXDC1, CBLB, FREM1, KLF4, ATP2B1, PRSS35, OPHN1, LNPEP, LRRC32, MYLIP, TMEM117, SH3PXD2A, PLCE1, XCR1, LOXL1, FIBIN, EPHB3, SQSTM1, S100P, PPCS, NCOA3, ZNF488, SNX2, FAM114A1, FTL, OVOL1, TMEM100, PDGFRA, COBLL1, HSD3B1, CD164, TPP1, EHD3, TDO2, COL4A2, TSPAN5, P4HA1, ACSS2, GLCCI1, P4HA2, PLEKHF1, STOM, SBSPON, CHN2, ALCAM, GPX7, HACD4, ATOSA, RAB32, PHTF2, F5, ZNF83, NAALAD2, CYP19A1, PLOD2, TCP11L2, ENPP2, BTG1, MAGED2, LUM, HTATIP2, TCL1B, ISL1, GDF6, BNIP3L, TRPS1, FILIP1, MAPRE3, PBX1, FLT1, NCAM1, EVI5, PITX1, PTPRD, HPGD, COMMD3, ARHGDIB, MPP7, MME, CLSTN2, DOCK9, CSF3R, FGFR2, KRT19, MFGE8, FOXO4, SULF1, IL18R1, OGFRL1, H2AC25, HMOX1, ZFHX3, MBNL2, PDGFRB, ASAH1, HOXB13, KIF26B, DDIT3, SLC16A13, TLE5, SLC7A2, SLC4A8, THEM5, IFITM3, TMBIM1, HEY1, ITGA11, LBH, COL6A2, SOX6, TAX1BP1, PAPPA, KDR, GUCY1B1, ANKS1A, COL6A3, EFEMP2, ALAS1, TFCP2L1, NIBAN1, LIFR, HAS2, IFT20, NDRG2, ADAMTS18, CSGALNACT1, ADAMTS20, HOXA9, SOX5, CSF2RA, SLC16A4, HES1, PHOSPHO1, GLRX, HSPB1, BDKRB1, SLC13A4, NMRK1, AFAP1L2, PCOLCE, DYNLT3, KCTD12, CCL2, GABRE, SMARCA2, MORC4
